Paper: PMC7817156
Gene lists read by software from the paper's tables and supplementary files (Rummagene). Names were converted to human gene symbols, whatever the organism studied; row order is not kept.

Column: pnas.2009227118.sd01.xlsx-S1a-NearestGene
Genes (126): ACSF2 ACSF3 ADGRV1 AGR3 ANKRD11 APBA2 ARL15 ARNT ASIP ATP11A ATP1B3 ATP2B1 ATXN7L1 BAZ1B BNC2 BPIFA3 BPIFB3 BRD10 CADM2 CAMTA1 CBFA2T3 CDK5RAP1 CEP290 CHMP4B CNTLN CNTN1 CPNE7 CPT1A CTSC CYBRD1 CYP1B1 DCT DDB1 DLGAP4 DNMT3B DRC4 DSTYK DYDC1 E2F1 EDEM2 EFL1 EIF6 EPB41L1 EPHA4 EXOC2 EZR FOSL2 GABRG3 GCKR GDF5 GGT7 GRB2 GRM5 HERC2 HIVEP3 HLA-G HMCN1 HPS5 IL16 IRF4 IST1 JADE2 KIAA0930 KITLG LRP5 MAFF MANBAL MARK3 MAST4 MC1R MED13L MROH8 MYEOV MYH7B NAALAD2 NOX4 NPLOC4 OCA2 PDE4D PHF20 PIEZO1 PIGU PKHD1 POMC PPARGC1B PPP6R3 PSORS1C1 RAB11FIP2 RAB38 RABGAP1 RALGPS1 RALY RUNX3 SAMHD1 SCD SGIP1 SKAP1 SLA2 SLC24A4 SLC24A5 SLC45A2 SLC6A17 SOX6 SP6 SRPK2 TAT TENT5A TM9SF4 TPCN2 TPX2 TRIM56 TRIM77 TRIP6 TRPM1 TRPS1 TTC27 TYR TYRP1 UBC UGT1A8 VMP1 XYLT2 YIPF4 ZBTB38 ZC3H18 ZNF276

Column: pnas.2009227118.sd01.xlsx-S1b-NearestGene
Genes (165): AAR2 ACHE ACSF3 ACTG1 ADAMTS12 ADGRV1 ADO AGR3 AHR ALX1 ANKRD11 APBA2 ARL15 ARNT ASIP ATP10A ATP11A ATP1B3 ATP8B4 ATXN3 ATXN7L1 BAZ1B BIRC6 BNC2 BPIFA2 BPIFB6 C11orf24 CADM2 CAMTA1 CBFA2T2 CBFA2T3 CCND1 CDK5RAP1 CDT1 CHMP4B CNTLN CNTN1 CPNE7 CPSF2 CRTC3 CTSC CYBRD1 DCT DDB1 DEFB115 DLGAP4 DNMT3B DRC4 DSTYK DUSP6 DYDC1 EFL1 ENTPD6 EPB41L1 EPHA4 ERGIC3 EXOC2 FANCA GABRG3 GAL GCKR GDF5 GRB2 GRM5 GSE1 GTF2H1 HCK HERC2 HIVEP3 HMCN1 IL16 IL17C IL33 IRF4 ITCH JADE2 KIAA0930 KIAA1755 KITLG LRRIQ1 MANBAL MARK3 MARVELD3 MAST4 MC1R MED13L MGAT4C MITF MLANA MMP24 MROH8 MRPL21 MTCL2 MYEOV MYH7B NANP NCOA6 NFS1 NIBAN2 NOL4L NOX4 NPEPPS OCA2 PDE4B PDE4D PDE6G PER3 PHF20 PKHD1 PLA2G6 PLAT POMC PPARGC1B PPP6R3 PSORS1C1 RAB11FIP2 RAB32 RAB38 RABGAP1 RAI14 RALGPS1 RALY RASSF9 RBL1 RMDN2 RUNX3 SCAND1 SCD SEC16A SKAP1 SLC24A4 SLC24A5 SLC45A2 SLC6A15 SLC6A17 SOS2 SOX5 SOX6 SP6 SRPK2 TENT5A TMTC3 TPCN2 TPX2 TRIM49 TRIM56 TRIM77 TRPM1 TRPS1 TTC27 TYR TYRP1 UBC UBTFL1 VMP1 VSTM2L XYLT2 YIPF4 ZAN ZBTB38 ZC3H11D ZFPM1 ZNF341 ZNF469 ZNF821

Column: pnas.2009227118.sd01.xlsx-S1c-NearestGene
Genes (12): ASIP BNC2 HERC2 IRF4 MC1R MFSD12 MYEF2 OCA2 SLC24A5 SLC45A2 TMEM138 TYR

Column: pnas.2009227118.sd01.xlsx-S1e-NearestGene
Genes (15): APBA2 ATP8B4 BNC2 DUT EMX2 GRM5 HERC2 IRF4 MC1R MFSD12 OCA2 SLC24A5 SLC45A2 TMEM138 TYR

Column: pnas.2009227118.sd01.xlsx-S1f-NearestGene
Genes (76): ACSF2 ADGRV1 AGR3 ARL15 ARNT ATP11A ATP1B3 BAZ1B BNC2 BRD10 CADM2 CAMTA1 CDK5RAP1 CNTN1 CYBRD1 CYP1B1 DCT DDB1 DSTYK DYDC1 EFL1 ENTREP2 EPHA4 EZR FOSL2 GCKR GRB2 HERC2 HIVEP3 HLA-G HMCN1 HPS5 IRF4 JADE2 KIAA0930 MAFF MAPRE1 MARK3 MAST4 MC1R MED13L NPLOC4 PDE4D PIGU PKHD1 POMC PPARGC1B PSORS1C1 RAB11FIP2 RABGAP1 RALGPS1 RUNX3 SCD SGIP1 SLA2 SLC24A4 SLC24A5 SLC45A2 SLC6A17 SOX6 SP6 SRPK2 TAT TENT5A TPCN2 TRIM77 TRIP6 TRPM1 TRPS1 TTC27 TYR UBC UGT1A8 VMP1 ZBTB38 ZC3H18

Column: pnas.2009227118.sd01.xlsx-S1g-NearestGene
Genes (130): ACSF3 ADAMTS12 ADGRV1 ADO AGR3 AHR ALG6 ANKRD11 APBA2 ARL15 ARNT ASIP ATP11A ATP1B3 ATP2B1 ATP8B4 ATXN7L1 BAZ1B BNC2 BPIFA3 BPIFB3 BRD10 CADM2 CAMTA1 CBFA2T3 CDK5RAP1 CEP290 CHMP4B CNTLN CNTN1 CPNE7 CPT1A CTSC CYBRD1 CYP1B1 DCBLD2 DCT DLGAP4 DNMT3B DRC4 DSTYK DYDC1 E2F1 EDEM2 EFL1 EFR3B EIF6 EPB41L1 EPHA4 FANCA FOSL2 GABRG3 GCKR GDF5 GRB2 GRM5 GSTP1 HERC2 HIVEP3 HMCN1 HPS5 IL16 IST1 ITCH JADE2 KIAA0930 KITLG LHX2 LRP5 MAFF MANBAL MAST4 MC1R MED13L MROH8 MYEOV MYH7B NAALAD2 NCOA6 NOX4 NPLOC4 OCA2 PAX3 PDE4D PHF20 PIEZO1 PIGU PLAT PPARGC1B PPP6R3 RAB11FIP2 RAB38 RABGAP1 RALGPS1 RALY RPL3 RUNX3 SAMHD1 SCD SCRN3 SGIP1 SKAP1 SLA2 SLC24A4 SLC45A2 SLC6A17 SOX5 SOX6 SP6 SRPK2 STRBP TAT TM9SF4 TMTC3 TPCN2 TPX2 TRIM77 TRIP6 TRPM1 TRPS1 TTC27 TYR TYRP1 UBC UGT1A8 VMP1 XYLT2 YIPF4 ZBTB38 ZC3H18
